Paper: PMC11519459
Gene lists read by software from the paper's tables and supplementary files (Rummagene). Names were converted to human gene symbols, whatever the organism studied; row order is not kept.

Column: 41525_2024_434_MOESM1_ESM.pdf-3-GENE
Genes (9): TTN MYBPC3 TP53 KCNQ1 TNNI3 BRCA2 PALB2 FBN1 LMNA

Column: 41525_2024_434_MOESM2_ESM.xlsx-Report_Outcomes_and_Variants-Gene_Symbol
Genes (168): SATB2 OFD1 SETX COL4A1 TET3 EBP COL4A4 ABCB11 SMC3 FH TWIST1 CTNNB1 SURF1 GNAO1 GALT COL4A2 GNAL OPA1 PALB2 SPECC1L SPTB SMAD4 CDKN1C AARS1 C9orf72 XPC SLC25A38 DMD CDH23 TANC2 RPS6KA3 SHANK3 DDX3X MYORG COL2A1 PYROXD1 NPC1 RECQL4 ATM PROC NAGLU FAH SQSTM1 LMNA SPG11 DES SMN1 PIEZO2 KCTD7 SCN1A SLC2A1 UBR1 EMD PQBP1 DNMT3A MFN2 DEPDC5 ATRX BACH2 NR2F2 JAG1 CHEK2 DYSF TLK2 SRCAP ASL PTPN11 TRPV4 MTHFR KRT1 OTC ANOS1 TRPS1 GAN PIK3CA LTBP4 SACS GCH1 SMARCA4 ATP7A FANCA F2 DMPK SLC22A5 CAPN3 KCNB1 TTN ABCD1 PDHA1 GFAP KMT2A DYNC1H1 SCN5A GNAS DYRK1A ABCC8 MAGEL2 PIGA MOCS1 VCP HPRT1 SETD1B BCOR CADM3 HARS1 MID1 MMACHC TAF1 MT-ATP6 KCNQ2 GJA1 MED13L HIBCH NARS2 PRKAR1A QDPR FHL1 VWF ADNP DCX MMAA CTBP1 YARS1 KMT2D IGHMBP2 AIRE IDS NF1 OXCT1 NBAS EP300 AMER1 CHD7 MED13 TUBB1 ACTB SGCE TFAP2B SYNE1 NKX2-1 EFNB1 BRAF POGZ TTC19 EPM2A SLC5A6 MECP2 ABL1 APTX CBL RYR1 GFPT1 NSD1 G6PD CDK13 COL11A1 BRCA2 PLP1 STXBP1 SMAD2 ANK1 COL6A1 ARID1B HSPB8 SIX3 FBN1 FAS SEMA6B
